Gene lists read by software from the paper's tables and supplementary files (Rummagene). Names were converted to human gene symbols, whatever the organism studied; row order is not kept.

Genes (13): ADORA2A, AGTR1, CNR1, CXCR4, GHSR, GNRHR, HCRTR1, HRH3, HTR1F, NPY2R, PTGFR, SSTR2, TACR1
Column: 41392_2020_Article_435.nxml--Target
Caption: of GPCR complexes.10 Over 90% of GPCR–transducer complex structures were solved using cryo-EM (Table **4**)  List of GPCR structuresClass AADORA1ADORA2AADRA2BADRB1ADRB2AGTR1AGTR2APLNRC5AR1CCR2CCR5CCR6CCR7CCR9CHRM1CHRM2CHRM3CHRM4CHRM5CNR1CNR2CXCR1CXCR2CXCR4CYSLTR1CYSLTR2DRD2DRD3DRD4EDNRBF2RF2RL1FFAR1FFAR2GPBAR1GPR52HCRTR1HCRTR2HRH1HTR1BHTR2AHTR2BHTR2CLPAR1MC4RMTNR1AMTNR1BNPY1RNTSR1OPRD1OPRK1OPRL1OPRM1OXTRP2RY1P2RY12PTAFRPTGDR2PTGER3PTGER4RHOS1PR1TACR1TBXA2RUS28Class BADCYAP1R1CALCRCALCRLCRHR1CRHR2GCGRGHRHRGLP-1RGLP-2RPTH1RSCTRVIPR1Class CGABBR2GRM1GRM5Class FFZD4FZD5SMO

Genes (81): ADCYAP1R1, ADORA1, ADORA2A, ADRA2B, ADRB1, ADRB2, AGTR1, AGTR2, APLNR, C5AR1, CALCR, CALCRL, CCR2, CCR5, CCR6, CCR7, CCR9, CHRM1, CHRM2, CHRM3, CHRM4, CHRM5, CNR1, CNR2, CRHR1, CRHR2, CXCR1, CXCR2, CXCR4, CYSLTR1, CYSLTR2, DRD2, DRD3, DRD4, EDNRB, F2R, F2RL1, FFAR1, FFAR2, FZD4, FZD5, GABBR2, GCGR, GHRHR, GLP1R, GPBAR1, GPR52, GRM1, GRM5, HCRTR1, HCRTR2, HRH1, HTR1B, HTR2A, HTR2B, HTR2C, LPAR1, MC4R, MTNR1A, MTNR1B, NPY1R, NTSR1, OPRD1, OPRK1, OPRL1, OPRM1, OXTR, P2RY1, P2RY12, PTAFR, PTGDR2, PTGER3, PTGER4, PTH1R, RHO, S1PR1, SCTR, SMO, TACR1, TBXA2R, VIPR1
Column: 41392_2020_Article_435.nxml--Receptor

Genes (130): ACKR1, ACKR2, ACKR4, ACKR5, AGTR2, BRS3, C3AR1, C5AR1, C5AR2, CCR1, CCR10, CCR2, CCR3, CCR6, CCR8, CCR9, CCRL2, CMKLR1, CMKLR2, CXCR1, CXCR2, CXCR3, CXCR5, CXCR6, FFAR2, FFAR3, GALR1, GALR2, GALR3, GPR101, GPR119, GPR132, GPR135, GPR139, GPR141, GPR142, GPR146, GPR148, GPR149, GPR15, GPR150, GPR151, GPR152, GPR153, GPR160, GPR161, GPR162, GPR17, GPR171, GPR173, GPR174, GPR176, GPR183, GPR19, GPR20, GPR21, GPR22, GPR25, GPR26, GPR27, GPR3, GPR31, GPR32, GPR33, GPR34, GPR37, GPR39, GPR4, GPR42, GPR45, GPR52, GPR6, GPR61, GPR62, GPR63, GPR75, GPR78, GPR82, GPR83, GPR84, GPR85, GPR87, GPR88, GRPR, KISS1R, LPAR1, LPAR2, LPAR3, LPAR4, LPAR5, LPAR6, LTB4R, LTB4R2, MAS1, MAS1L, MCHR2, MRGPRX2, MRGPRX3, MRGPRX4, MYOZ3, NMBR, NMUR1, NMUR2, NPBWR1, NPBWR2, NPFFR1, NPFFR2, NPY1R, NPY5R, NTSR1, OPN3, OPN4, OPN5, OPRL1, OXER1, OXGR1, PRLHR, PROKR1, PROKR2, QRFPR, RXFP2, RXFP3, RXFP4, TAAR2, TAAR5, TAAR6, TAAR8, TAAR9, UTS2R, XCR1
Column: 41392_2020_435_MOESM3_ESM.xlsx-Class_A-Unnamed_3
Caption: additional search of newly approved entities at Drugs@FDA (accessdata.fda.gov) until June 2020. See Table **S2**  Table S2

Genes (122): ACKR3, ADRA1A, ADRA1B, ADRA1D, ADRA2A, ADRA2B, ADRA2C, ADRB1, ADRB2, ADRB3, AGTR1, BDKRB1, BDKRB2, CCKAR, CCKBR, CCR4, CCR5, CNR1, CNR2, CXCR1, CXCR4, CYSLTR1, CYSLTR2, DRD1, DRD2, DRD3, DRD4, DRD5, EDNRA, EDNRB, FFAR1, FFAR4, FSHR, GHSR, GPBAR1, GPER1, GPR12, GPR143, GPR18, GPR35, GPR55, HCAR1, HCAR2, HCAR3, HRH1, HRH2, HRH3, HRH4, HTR1A, HTR1B, HTR1D, HTR1E, HTR1F, HTR2A, HTR2B, HTR2C, HTR3A, HTR3B, HTR3C, HTR3D, HTR3E, HTR4, HTR5A, HTR6, HTR7, LHCGR, MC3R, MC4R, MC5R, MCHR1, MTNR1A, MTNR1B, NPSR1, NPY2R, NPY4R, NTSR2, OPRD1, OPRK1, OPRM1, OXTR, P2RX1, P2RX2, P2RX3, P2RX4, P2RX5, P2RX6, P2RX7, P2RY1, P2RY10, P2RY11, P2RY12, P2RY13, P2RY14, P2RY2, P2RY4, P2RY6, P2RY8, PTAFR, PTGDR, PTGDR2, PTGER1, PTGER2, PTGER3, PTGER4, PTGFR, PTGIR, RXFP1, S1PR1, S1PR2, S1PR3, S1PR4, S1PR5, SSTR1, SSTR2, SSTR3, SSTR4, SSTR5, SUCNR1, TAAR1, TBXA2R, TRHR, TSHR
Column: 41392_2020_435_MOESM3_ESM.xlsx-Class_A-Unnamed_4
Caption: additional search of newly approved entities at Drugs@FDA (accessdata.fda.gov) until June 2020. See Table **S2**  Table S2

Genes (31): ADGRA1, ADGRA2, ADGRA3, ADGRB2, ADGRB3, ADGRD1, ADGRD2, ADGRE1, ADGRE2, ADGRE3, ADGRF1, ADGRF3, ADGRF4, ADGRF5, ADGRG1, ADGRG3, ADGRG4, ADGRG5, ADGRG6, ADGRG7, ADGRL1, ADGRL2, ADGRL3, ADGRL4, CELSR1, CELSR2, CELSR3, CRHR2, GIPR, VIPR1, VIPR2
Column: 41392_2020_435_MOESM3_ESM.xlsx-Class_B-Unnamed_3
Caption: additional search of newly approved entities at Drugs@FDA (accessdata.fda.gov) until June 2020. See Table **S2**  Table S2

Genes (9): CALCR, CALCRL, CRHR1, GHRHR, GLP1R, GLP2R, PTH1R, PTH2R, SCTR
Column: 41392_2020_435_MOESM3_ESM.xlsx-Class_B-Unnamed_4
Caption: additional search of newly approved entities at Drugs@FDA (accessdata.fda.gov) until June 2020. See Table **S2**  Table S2

Genes (10): GPR156, GPR158, GPR179, GPRC5D, GPRC6A, GRM2, GRM3, GRM6, TAS1R1, TAS1R3
Column: 41392_2020_435_MOESM3_ESM.xlsx-Class_C-Unnamed_3
Caption: additional search of newly approved entities at Drugs@FDA (accessdata.fda.gov) until June 2020. See Table **S2**  Table S2

Genes (9): CASR, GABBR1, GABBR2, GRM1, GRM4, GRM5, GRM7, GRM8, TAS1R2
Column: 41392_2020_435_MOESM3_ESM.xlsx-Class_C-Unnamed_4
Caption: additional search of newly approved entities at Drugs@FDA (accessdata.fda.gov) until June 2020. See Table **S2**  Table S2

Genes (10): FZD1, FZD10, FZD2, FZD3, FZD4, FZD5, FZD6, FZD7, FZD8, FZD9
Column: 41392_2020_435_MOESM3_ESM.xlsx-Class_F-Unnamed_3
Caption: additional search of newly approved entities at Drugs@FDA (accessdata.fda.gov) until June 2020. See Table **S2**  Table S2

Genes (6): CALCR, CRHR1, GCGR, GLP1R, PTH1R, SCTR
Column: 41392_2020_435_MOESM2_ESM.xlsx-Class_B_GPCRs-Receptor
Caption: as druggable and 165 of them are validated drug targets (Fig. 1 and Table **S1**)  Table S1

Paper: PMC7790836
